Paper: PMC11646498
Gene lists read by software from the paper's tables and supplementary files (Rummagene). Names were converted to human gene symbols, whatever the organism studied; row order is not kept.

Column: JAH3-13-e033660-s001.pdf-4-Gene_Name
Genes (21): DSC2, LMAN2, COL28A1, ROR2, EFEMP1, FSTL3, COL15A1, MANSC1, GM2A, EFNA4, RNASE1, COL6A3, LYZ, TWSG1, CD46, EFNB1, NBL1, RANBP3, DLL1, PTGDS, TMED10

Column: JAH3-13-e033660-s001.pdf-5-Gene
Genes (20): RNASE1, EFNB1, HAVCR2, ROR2, EFNA4, TMED10, TWSG1, NBL1, FSTL3, DSC2, CCL14, GM2A, EFEMP1, ATOX1, TFF3, STX8, IL15RA, LMAN2, DBI, COL6A3
